Paper: PMC4956556
Gene lists read by software from the paper's tables and supplementary files (Rummagene). Names were converted to human gene symbols, whatever the organism studied; row order is not kept.

Column: v1.xml-Table_1-a_List_of_5_BOS-specific_biomarker_candidates_selected_via_six-step_computational_biology_approach_from_the_ProteomeDiscoverer_analysis; v1.xml-Table_1-Unnamed_2
Genes (5): MMP3, VWF, TIMP1, FN1, TIMP2
